Gene lists read by software from the paper's tables and supplementary files (Rummagene). Names were converted to human gene symbols, whatever the organism studied; row order is not kept.

Genes (29): MT2A, S100A4, FCRLA, ARHGAP24, TYROBP, TNFRSF13C, HLA-DRA, ADAM28, CD22, JCHAIN, VPREB3, LY86, CD3D, CD19, CD7, HLA-DQB1, MS4A1, MEF2C, CD37, BANK1, CD74, CD79B, SRGN, CD79A, HLA-DOB, HVCN1, MZB1, SMIM14, IRF8
Column: mmc1.docx-0-Gene
Caption: Multimedia component 1

Genes (36): MYL6, HLA-DMB, NKG7, LDHA, CCL4, JUNB, CCL3, CREM, RGCC, MT1X, PTPRC, GIMAP4, PTMS, RNF213, CLEC2B, BCL11A, CARD16, GBP2, FOS, HLA-DPA1, GZMB, TMSB10, GZMM, TNFRSF1B, GZMA, CEBPB, CD44, DOK2, BLK, HLA-A, APOBEC3G, LEPROTL1, AAK1, IL32, JAML, HLA-DQA1
Column: mmc1.docx-0-Gene_1
Caption: Multimedia component 1

Genes (36): BATF, CTSB, DUSP4, NAMPT, CCL5, ITM2A, TXN, FYN, SH3BGRL3, RGS1, MCL1, NFKBIA, ALOX5AP, ANXA2, IFI6, IL2RB, GNLY, LY6E, ARL4C, TYMP, LCK, CD247, GIMAP7, SPOCK2, LMNA, PLAAT4, HSPB1, ITM2B, LGALS3, IL7R, LAT, VIM, SOCS3, CKLF, ZFP36, CD63
Column: mmc1.docx-0-Gene_2
Caption: Multimedia component 1

Genes (30): CSTB, FYB1, FCER1G, CTSW, FTH1, LGALS1, S100A10, CTSC, TNFRSF18, CD3G, S100A6, CD3E, CTSD, PRF1, HCST, ID2, TIMP1, GZMK, ISG15, CD8A, SSR4, NCOR2, S100A11, LAG3, SAT1, ANXA1, TIGIT, TNFAIP3, CST7, CD2
Column: mmc1.docx-0-Gene_3
Caption: Multimedia component 1

Genes (31): CD8A, ANXA2, CD19, CD7, GZMM, GIMAP7, CD79A, CD37, DOK2, CD2, CD63, CD247, CTSW, CD3D, CCL5, FCRLA, CD79B, BATF, GZMB, FTH1, BCL11A, BLK, CD3G, GZMK, BANK1, GIMAP4, CD3E, HLA-DOB, HCST, CST7, CD22
Column: mmc1.docx-1-gene
Caption: Multimedia component 1

Genes (27): S100A4, TNFRSF1B, S100A10, JAML, TXN, NAMPT, IRF8, MZB1, TNFRSF13C, TNFRSF18, LDHA, TIGIT, LAT, ITM2A, PRF1, MS4A1, LGALS1, TIMP1, NCOR2, SPOCK2, MT1X, LCK, SMIM14, JCHAIN, MT2A, NKG7, PTPRC
Column: mmc1.docx-1-gene_1
Caption: Multimedia component 1

Genes (14): FTH1, TNFRSF18, LDHA, GZMM, JCHAIN, TXN, FCRLA, MT1X, S100A4, MS4A1, SMIM14, TIMP1, LAT, CD63
Column: mmc1.docx-2-Gene
Caption: Multimedia component 1

Genes (7): FTH1, TNFRSF18, FCRLA, TXN, S100A4, TIMP1, LAT
Column: mmc1.docx-3-Gene
Caption: Multimedia component 1

Genes (35): CD40, CD40LG, CD80, TNFSF4, CD274, TNFRSF9, PDCD1, VSIR, HAVCR2, IDO1, TNFSF14, LAG3, CD200R1, CD276, NRP1, VTCN1, LGALS9, TNFRSF14, TNFSF18, CTLA4, BTLA, TNFRSF18, CD48, ICOS, CD28, TIGIT, CD44, HHLA2, TMIGD2, CD244, BTNL2, PDCD1LG2, IDO2, CD27, CD160
Column: mmc1.docx-6-Gene
Caption: Multimedia component 1

Paper: PMC10731009
